Paper: PMC4699193
Source: Rummagene, which extracts columns of genes from supplementary tables. Genes are given as human symbols even where the study used another organism, and not in the table's order.

Column: pone.0145280.s006.docx-0-Gene
Caption: Additional methods can be found in **S1 Methods**  (DOCX)  Click here for additional data file
Genes (15): AXIN2 CD34 FOXA2 FZD2 GAPDH GATA4 GFAP NANOG NTRK3 POU5F1 REST SOX2 SYP SYT4 TNFRSF19
